Paper: PMC5764453
Source: Rummagene, which extracts columns of genes from supplementary tables. Genes are given as human symbols even where the study used another organism, and not in the table's order.

Column: ppat.1006778.s002.docx-0-S2_Table_Abbreviation_of_proteins_for_STRING_and_PANTHER_enrichment_analysis_1
Caption: less than 0.05, suggesting that the interactions are highly associated and unbiased (Fig 2; **S2 Table**)  Abbreviation of proteins for STRING and PANTHER enrichment analysis.(DOCX)  Click here for additional data file
Genes (68): ACTB ACTG1 ACTL6A AK1 ALDH2 ANP32A APRT ARHGDIA ATP5PD ATP6V1A CAPZB CCT2 CCT3 CLIC1 CSAD DBNL DEPTOR EIF3F EIF3I EIF4H ENO1 FLG FSCN1 G6PD GLRX3 HNRNPK HSP90B1 HSPD1 KRT75 MYH4 MYH6 NPM1 NUDT5 OAT PCNA PDHA1 PDIA3 PEBP1 PGAM1 PHB1 PPA1 PRDX2 PRDX6 PRPH PSMA1 PSMA3 PSMB3 PSMB5 PSMB7 RNH1 RPLP0 RPS8 RPSA SETD3 SKP1 SRSF1 STOML2 SULT6B1 TARDBP TPT1 TUBA1B TUBA1C TUBB4B UCHL1 UQCRFS1 YWHAE YWHAG YWHAZ
